Paper: PMC10355288
Gene lists read by software from the paper's tables and supplementary files (Rummagene). Names were converted to human gene symbols, whatever the organism studied; row order is not kept.

Column: LSA-2022-01691_TableS2.xlsx-sheet1-MALES; LSA-2022-01691_TableS2.xlsx-sheet1-Unnamed_1; LSA-2022-01691_TableS2.xlsx-sheet1-Unnamed_2
Genes (17): RAB2A, ERC1, PRKCE, MYO6, VPS45, SH3GL3, ATP6AP1, KCND2, NBEA, RPL6, GPHN, RAB6A, VAMP7, LIN7C, BAIAP2, CASK, CTNND2
